Source: Rummagene, which extracts columns of genes from supplementary tables. Genes are given as human symbols even where the study used another organism, and not in the table's order.

Genes (8): CELSR2 CYP27C1 FZD9 GCKR MAP3K2 PROC PROCR SAYSD1
Column: v1.xml-Table_2-Unnamed_2

Paper: PMC5376064
